Paper: PMC4374753
Gene lists read by software from the paper's tables and supplementary files (Rummagene). Names were converted to human gene symbols, whatever the organism studied; row order is not kept.

Column: pone.0120670.s006.docx-0-Cluster_1_Genes_related_to_blood_vessels_development
Caption: genes associated with the clusters mentioned above can be found in the supplemental material (**S3 Table**)  Clusters of genes de-regulated by degarelix.(DOCX)  Click here for additional data file
Genes (59): ROBO2, SMARCA4, HLA-C, ZMIZ1, OR5L2, LTBP4, NTRK2, ERBIN, CDH13, FXR1, ESR1, FGF9, MUC13, INVS, GRM7, IL23A, NFX1, SEMA5A, SRF, CTTNBP2, GPR101, PRRX1, HIPK2, CD84, CHST11, TRIM69, ADRB3, GNG12, F11, ETS1, KMT2A, RGR, CDK6, DNASE1, BMPR1A, ZFYVE16, WARS2, NTRK3, USH1C, FPR2, CD44, DHRS2, MACF1, CTLA4, OR13C4, LGR4, RGS18, APP, BRD8, MAP4K5, FNTA, SFRP2, THPO, CD59, CTNNB1, GNB1, PROX1, FLT1, PTPRG
